Paper: PMC7988053 (part 1 of 3)
Source: Rummagene, which extracts columns of genes from supplementary tables. Genes are given as human symbols even where the study used another organism, and not in the table's order.

Column: 41598_2021_85812_MOESM11_ESM.xlsx-Sheet1-Gene
Caption: 29 probes hypomethylated vs LN and hypermethylated in vs 16DCRPC comparisons (Fig. 2e). Interestingly, **10**  Supplementary Information 11
Genes (49): ARHGEF26, BABAM2, BMPER, CA3, CADM1, CALCR, CALHM4, CPLX2, CTIF, CTNNA3, DCAF5, DIPK2A, FUOM, GAREM1, GNB4, GPER1, GPR158, GPR37, H1-5, H2AC16, H4C1, HEXA, HSPA2, KAZALD1, KCNC2, KCNJ3, KLK13, MLIP, PAM, PAX7, PGK2, POU4F2, PRAC2, PRKCH, PTGFR, PTPRK, SEMA3E, SERPINB13, SORBS2, STAP1, STK32C, TBL1X, TCEAL9, TGFB2, VPS26C, XKR6, ZNF148, ZNF418, ZNF804B

Column: 41598_2021_85812_MOESM13_ESM.xlsx-S20_16D_vs_LN_DE-Ensembl_ID
Caption: 16DCRPC, and identified genes that are upregulated or downregulated for these comparisons (Supplementary Tables **20**)  Supplementary Information 13
Genes (463): ABCG2, ACSS1, ACTA1, ADAM2, ADAM23, ADAM7, ADAMTS1, ADARB2, ADD3, ADGRG6, ADGRL2, ADM2, AGR2, AGT, AIDA, ALDH1A3, ALDH7A1, AMACR, AMOTL2, ANKRD22, ANKRD29, ANKRD34B, ANO7, APOBEC3B, APOBEC3F, APOBEC3G, APOD, APOL3, AQP3, ARHGEF25, ARL15, ASB11, ASIC1, ASTN1, ATP1A3, BAG2, BAMBI, BARX1, BCAT1, BEND4, BEX1, BEX5, BHLHE40, BLNK, BMAL2, BMPR1B, BOK, BRINP1, C1RL, C8orf48, CA12, CADM2, CAMK2N1, CBLC, CBLN2, CBR3, CCDC169-SOHLH2, CCDC28B, CCDC74A, CCDC74B, CCNG2, CCNJ, CCNO, CD55, CD8A, CDC42EP3, CDH26, CDH3, CDKN2A, CENPV, CERK, CERS4, CHAC1, CHMP4A, CHRDL1, CHRM3, CKM, CKMT1A, CKMT1B, CLDN20, CLDN8, CNNM1, COL12A1, COL23A1, COL6A1, COL6A2, COLGALT2, COXFA4L2, CRAT, CRIM1, CRISP3, CRISPLD2, CRYBG1, CSRNP3, CUX2, CXCL12, CXCL13, DAPK1, DDC, DDIT4L, DEFB132, DENND2D, DGLUCY, DHRS2, DHRS3, DIRAS2, DLX1, DNASE2, DNER, DOCK3, DOK6, DPYSL3, DUSP4, DUSP8, DZIP1, EAF2, ECHDC1, EDA2R, EFCC1, EFNB3, EFS, ELF5, ELOVL2, EPHA7, EPHX1, ERBB2, ERVMER34-1, EVA1B, EYA2, F5, FAM110B, FAM110C, FAM13C, FAM20C, FBLIM1, FBXO6, FEV, FGF13, FGF18, FKBP11, FKBP1B, FLOT2, FLRT2, FMR1NB, FNDC4, FOXG1, FOXN4, FOXQ1, FRAS1, FSTL1, FUT3, GALC, GALNT7, GASK1B, GDF15, GDPD1, GGACT, GLRB, GLS2, GMNC, GNAI1, GNAQ, GNG7, GPRIN2, GPX8, GUCY1A1, GUCY1B1, H1-2, H2AC13, H2AC6, H2AC7, H2BC11, H2BC12, H2BC13, H2BC4, H2BC5, H3C4, H4C16, H4C3, H4C8, HBQ1, HES4, HHEX, HLA-A, HMGCS2, HMX1, HOGA1, HOXB5, HPGD, HRH1, HSD17B12, HSD17B14, HSD3B7, ID2, ID4, IFI35, IFITM1, IFITM2, IGFBP3, IGSF21, IL17C, IL32, INHBB, IRF7, ISG20, ISYNA1, ITGA5, ITPRID2, ITPRIPL2, KCND2, KCNN2, KHDC1, KIAA0040, KIRREL1, KLF5, KLF7, KLHDC9, KLRG2, KRTAP5-2, LAMA3, LARGE2, LCK, LCP1, LINGO3, LITAF, LPAR6, LPCAT2, LRRC75B, MAF, MAGEA4, MAGEA8, MAGEC1, MAGEC2, MAPK13, MARVELD1, MBNL2, MDK, MEST, MICA, MICOS10, MINDY1, MLLT3, MMP16, MORN3, MT1G, MYH1, MYH2, MYH4, MYH8, MYL9, NAA11, NDRG1, NECTIN4, NEK3, NHLRC1, NIBAN1, NMB, NME5, NOTCH3, NPC1, NPPC, NPTX2, NR2F1, NR5A2, NRIP1, NRXN1, NRXN3, OLFM2, OPRK1, ORAI3, P2RX5, P2RY2, PABPC1L, PAGE1, PARM1, PAX1, PCDH11X, PCDH11Y, PCDH17, PCDH7, PCDHA10, PCDHA11, PCDHA12, PCDHA13, PCDHA2, PCDHA4, PCDHA5, PCDHA7, PCDHA8, PCDHA9, PCDHAC1, PCDHAC2, PCDHB10, PCDHB11, PCDHB12, PCDHB13, PCDHB14, PCDHB2, PCDHB3, PCDHB4, PCDHB5, PCDHB6, PCDHB7, PCDHB8, PCDHGA1, PCDHGA10, PCDHGA11, PCDHGA12, PCDHGA2, PCDHGA3, PCDHGA4, PCDHGA5, PCDHGA6, PCDHGA7, PCDHGA8, PCDHGA9, PCDHGB1, PCDHGB2, PCDHGB3, PCDHGB4, PCDHGB6, PCDHGB7, PCDHGC4, PCDHGC5, PDE3A, PDE7B, PEG10, PGPEP1, PHF11, PHGR1, PHYHIPL, PIP, PITPNM1, PITX2, PLEK2, PLEKHA4, PLG, PLK2, PLPP2, PPP1R14C, PRB3, PROZ, PRSS1, PSMB8, PSMD5, PSTPIP2, PTBP2, PTK6, PTK7, PTPN21, PXYLP1, RADX, RALYL, RASD1, RBP5, REEP2, RERG, RGS4, RIPOR3, RLN1, RLN2, RND3, RNF225, RORB, RSPO4, RTN1, S100A10, SCARF2, SCNN1A, SCRN1, SCUBE3, SDC4, SEMA6D, SFRP1, SFTPA2, SFXN3, SGCE, SH3GLB1, SIPA1L2, SLC10A4, SLC1A1, SLC22A3, SLC25A43, SLC26A3, SLC27A6, SLC38A4, SLC44A4, SLC5A12, SLC6A9, SLC7A11, SLC7A5, SLC9D1, SMCO4, SMO, SNAI2, SNCG, SOCS2, SOHLH2, SP8, SPART, SPTLC3, SRMS, ST6GALNAC1, STOM, SYT4, TENM1, TENM2, TFF3, TGM2, TGM3, THBS1, TIMP2, TMEFF2, TMEM35B, TMEM59L, TMPRSS2, TMTC1, TMTC2, TNN, TNS4, TPBG, TRHDE, TRIM58, TRIM63, TSPOAP1, TXLNB, UFM1, UGT2B10, UGT2B11, UGT2B15, UGT2B17, UGT2B28, UGT2B7, USP9Y, UTY, VANGL2, VCX, VCX2, VCX3A, VCX3B, VEGFB, VPS37D, WLS, XAGE1A, XAGE1B, XKR6, ZCCHC12, ZFHX4, ZFP36L1, ZFP69, ZNF135, ZNF257, ZNF454, ZNF492, ZNF516, ZNF560, ZNF676, ZNF711, ZNF728, ZNF835, ZNF844, ZNF98, ZSCAN18

Column: 41598_2021_85812_MOESM13_ESM.xlsx-S20_16D_vs_LN_DE-Name
Caption: 16DCRPC, and identified genes that are upregulated or downregulated for these comparisons (Supplementary Tables **20**)  Supplementary Information 13
Genes (473): ABCG2, ACSS1, ACTA1, ADAM2, ADAM23, ADAM7, ADAMTS1, ADARB2, ADD3, ADGRG6, ADGRL2, ADM2, AGR2, AGT, AIDA, ALDH1A3, ALDH7A1, AMACR, AMOTL2, ANKRD22, ANKRD29, ANKRD34B, ANO7, APOBEC3B, APOBEC3F, APOBEC3G, APOD, APOL3, AQP3, ARHGEF25, ARL15, ASB11, ASIC1, ASTN1, ATP1A3, BAG2, BAMBI, BARX1, BCAT1, BEND4, BEX1, BEX5, BHLHE40, BLNK, BMAL2, BMPR1B, BOK, BRINP1, C1RL, C8orf48, CA12, CADM2, CAMK2N1, CBLC, CBLN2, CBR3, CCDC169-SOHLH2, CCDC28B, CCDC74A, CCDC74B, CCNG2, CCNJ, CCNO, CD55, CD8A, CDC42EP3, CDH26, CDH3, CDKN2A, CENPV, CERK, CERS4, CHAC1, CHMP4A, CHRDL1, CHRM3, CKM, CKMT1A, CKMT1B, CLDN20, CLDN8, CNNM1, COL12A1, COL23A1, COL6A1, COL6A2, COLGALT2, COXFA4L2, CRAT, CRIM1, CRISP3, CRISPLD2, CSRNP3, CUX2, CXCL12, CXCL13, DAPK1, DDC, DDIT4L, DEFB132, DENND2D, DGLUCY, DHRS2, DHRS3, DIRAS2, DLX1, DNASE2, DNER, DOCK3, DOK6, DPYSL3, DUSP4, DUSP8, DZIP1, EAF2, ECHDC1, EDA2R, EFCC1, EFNB3, EFS, ELF5, ELOVL2, EPHA7, EPHX1, ERBB2, ERVMER34-1, EVA1B, EYA2, F5, FAM110B, FAM110C, FAM13C, FAM20C, FBLIM1, FBXO6, FEV, FGF13, FGF18, FKBP11, FKBP1B, FLOT2, FLRT2, FMR1NB, FNDC4, FOXG1, FOXN4, FOXQ1, FRAS1, FSTL1, FUT3, GALC, GALNT7, GASK1B, GDF15, GDPD1, GGACT, GLRB, GLS2, GMNC, GNAI1, GNAQ, GNG7, GPRIN2, GPX8, GSTT1, GUCY1A1, GUCY1B1, H1-2, H2AC13, H2AC17, H2AC19, H2AC6, H2AC7, H2BC11, H2BC12, H2BC13, H2BC17, H2BC5, H3-7, H3C10, H3C4, H3C6, H4C16, H4C3, H4C8, HBQ1, HES4, HHEX, HLA-A, HMGCS2, HMX1, HOGA1, HOXB5, HPGD, HRH1, HSD17B12, HSD17B14, HSD3B7, ID2, ID4, IFI35, IFITM1, IFITM2, IGFBP3, IGSF21, IL17C, IL32, INHBB, IRF7, ISG20, ISYNA1, ITGA5, ITPRID2, ITPRIPL2, KCND2, KCNN2, KHDC1, KIAA0040, KIRREL1, KLF5, KLF7, KLHDC9, KLRC4-KLRK1, KLRG2, KRTAP5-2, LAMA3, LARGE2, LCK, LCP1, LINGO3, LITAF, LPAR6, LPCAT2, LRRC75B, MAF, MAGEA4, MAGEA8, MAGEC1, MAGEC2, MAPK13, MARVELD1, MBNL2, MDK, MEST, MICA, MICOS10, MICOS10-NBL1, MINDY1, MLLT3, MMP16, MORN3, MT1G, MYH1, MYH2, MYH4, MYH8, MYL9, NAA11, NDRG1, NECTIN4, NEK3, NHLRC1, NIBAN1, NMB, NME5, NOTCH3, NPC1, NPPC, NPTX2, NR2F1, NR5A2, NRIP1, NRXN1, NRXN3, OLFM2, OPRK1, ORAI3, P2RX5, P2RY2, PABPC1L, PAGE1, PARM1, PAX1, PCDH11X, PCDH11Y, PCDH17, PCDH20, PCDH7, PCDHA10, PCDHA11, PCDHA12, PCDHA13, PCDHA2, PCDHA4, PCDHA5, PCDHA7, PCDHA8, PCDHA9, PCDHAC1, PCDHAC2, PCDHB10, PCDHB11, PCDHB12, PCDHB13, PCDHB14, PCDHB16, PCDHB2, PCDHB3, PCDHB4, PCDHB5, PCDHB6, PCDHB7, PCDHB8, PCDHGA1, PCDHGA10, PCDHGA11, PCDHGA12, PCDHGA2, PCDHGA3, PCDHGA4, PCDHGA5, PCDHGA6, PCDHGA7, PCDHGA8, PCDHGA9, PCDHGB1, PCDHGB2, PCDHGB3, PCDHGB4, PCDHGB6, PCDHGB7, PCDHGC4, PCDHGC5, PDE3A, PDE7B, PEG10, PGPEP1, PHF11, PHGR1, PHYHIPL, PIP, PITPNM1, PITX2, PLEK2, PLEKHA4, PLG, PLK2, PLPP2, PPP1R14C, PRAG1, PRB3, PROZ, PRSS1, PSMB8, PSMD5, PSTPIP2, PTBP2, PTK6, PTK7, PTPN21, PXYLP1, RADX, RALYL, RASD1, RBP5, REEP2, RERG, RGS4, RIPOR3, RLN1, RLN2, RND3, RORB, RSPO4, RTN1, S100A10, SCARF2, SCNN1A, SCRN1, SCUBE3, SDC4, SEMA6D, SFRP1, SFTPA2, SFXN3, SGCE, SH3GLB1, SIPA1L2, SLC10A4, SLC1A1, SLC22A3, SLC25A43, SLC26A3, SLC27A6, SLC38A4, SLC44A4, SLC5A12, SLC6A9, SLC7A11, SLC7A5, SLC9D1, SMCO4, SMO, SNAI2, SNCG, SOCS2, SOHLH2, SP8, SPART, SPTLC3, SRMS, ST6GALNAC1, STOM, SYT4, TENM1, TENM2, TFF3, TGM2, TGM3, THBS1, TIMP2, TMEFF2, TMEM35B, TMEM59L, TMPRSS2, TMTC1, TMTC2, TNN, TNS4, TPBG, TRHDE, TRIM58, TRIM63, TSPOAP1, TXLNB, UFM1, UGT2B10, UGT2B11, UGT2B15, UGT2B17, UGT2B28, UGT2B7, USP9Y, UTY, VANGL2, VCX, VCX2, VCX3A, VCX3B, VEGFB, VPS37D, WLS, XAGE1A, XAGE1B, XKR6, ZCCHC12, ZFHX4, ZFP36L1, ZFP69, ZNF135, ZNF257, ZNF454, ZNF492, ZNF516, ZNF560, ZNF676, ZNF711, ZNF727, ZNF728, ZNF835, ZNF844, ZNF98, ZSCAN18

Column: 41598_2021_85812_MOESM13_ESM.xlsx-S21_42D_vs_LN_DE-Ensembl_ID
Caption: 16DCRPC, and identified genes that are upregulated or downregulated for these comparisons (Supplementary Tables **20**)  Supplementary Information 13
Genes (633): A1CF, ABAT, ABCB11, ABCC9, ABCG1, ABTB3, ACAA2, ACKR3, ACOT4, ACSL1, ACSS1, ACTA1, ACTA2, ADAM2, ADAM7, ADAMTS1, ADAMTSL3, ADARB2, ADCY1, ADD3, ADGRB2, ADGRE5, ADGRG6, ADIRF, ADM2, ADRA2A, ADRA2C, AFF2, AHNAK, AHR, ALB, ALCAM, ALDH1A1, ALDH1A3, ALDH1L2, ALDH7A1, ALOX15, AMACR, ANO5, ANO7, APLN, APOBEC3F, APOBEC3G, APOF, APOL3, AQP3, AR, ARMCX4, ARTN, ASIC1, ASMTL, ATF7IP2, ATOSA, ATP2C2, AZGP1, BAIAP2, BAMBI, BANK1, BCAP29, BEX1, BHLHA15, BHLHE41, BICDL2, BMP2, BMPR1B, BRI3, BRINP1, BTG1, C2CD4D, C9orf152, CA12, CA13, CA8, CACNA1H, CAD, CALCRL, CALN1, CAMK2N1, CAMKK2, CBLC, CBLN2, CBR3, CCDC152, CCDC169-SOHLH2, CCDC3, CCDC74A, CCDC74B, CCN3, CCNG2, CD27, CD40, CDC42EP1, CDH3, CDH7, CDKN1C, CEBPD, CERK, CERS4, CES4A, CFD, CHD7, CHMP4A, CHRDL1, CHRM3, CHST13, CHST2, CHSY3, CIMAP1D, CITED2, CKM, CLDN8, CLEC7A, CNNM1, CNTN1, CNTN4, CNTN5, COL3A1, COL4A1, COL4A2, COX7B2, COXFA4L2, CRIM1, CRIP2, CROT, CTAG2, CTNND2, CUL4B, CXXC4, CYP26B1, CYP4F11, CYP4Z1, CYRIA, DDC, DDIT4, DDIT4L, DDO, DDX3Y, DEF6, DENND2D, DEPDC1, DGLUCY, DHRS7, DHRSX, DIO1, DLX5, DNAJC6, DNASE2B, DOCK8, DOK6, DPP10, DPYD, DPYSL2, DSEL, DTX3, DUSP2, DUSP4, DZIP1, E2F2, EBF1, EBPL, EDN2, EFNB2, EFNB3, EFS, EGF, EGLN3, EIF1AY, ELF5, ELOVL2, ELOVL4, EN1, ENHO, ENO2, EPDR1, EPHA3, EPHA4, EPHB2, EPHX1, ERBB3, ERGIC1, ERICH2, ESYT3, ETNPPL, EXO5, EYA4, F2RL1, FAM110B, FAM222A, FAM234B, FAM50B, FBLIM1, FBLN1, FBXL17, FBXL8, FBXO2, FEV, FEZF1, FGFR3, FJX1, FOSL1, FOXD4, FOXD4L3, FOXN4, FRAS1, FST, FUT3, FXYD3, FXYD5, GABRA5, GALC, GALM, GALNT13, GALNT6, GALNT7, GCG, GDF11, GDF15, GFRA1, GGACT, GGT1, GGTLC1, GGTLC2, GIPC3, GJB1, GLIS2, GLRB, GLYATL1, GNAI1, GNMT, GPC3, GPR37, GPR85, GPRIN2, GRAMD2A, GRB10, GRIN3A, GSTM1, GSTM2, GUCY1A2, GUCY1B1, GULP1, H1-2, H1-5, H2AC11, H2AC13, H2AC25, H2AC6, H2AC7, H2AJ, H2BC11, H2BC12, H2BC13, H2BC15, H2BC21, H2BC26, H2BC4, H2BC5, H3C12, H3C14, H3C15, H3C4, H4C16, H4C8, HBQ1, HERC6, HES4, HES6, HGD, HHEX, HLA-DMA, HLA-DRA, HMGN5, HNF4G, HOGA1, HOXB7, HPGD, HRH1, HS3ST4, HSD3B7, HSH2D, HSPG2, HTATIP2, HTR2C, ID1, ID2, ID3, ID4, IFI35, IFITM1, IFITM2, IGFBP3, IGFBP5, IL17C, INF2, IRX4, ISG20, ISL1, ISYNA1, ITPRID2, IYD, KCNJ3, KCNK1, KCNMA1, KCNN2, KCTD8, KDM5D, KHDC1, KHDRBS2, KIAA0040, KIF5A, KLF4, KLF7, KLHL24, KLK3, KLRG2, KREMEN2, KRT6C, LAMA3, LAMB1, LARGE2, LAS1L, LCP1, LDHD, LDLRAD4, LEF1, LGR4, LHFPL6, LITAF, LOX, LOXL1, LPAR1, LPAR3, LPAR6, LPCAT2, LPL, LRAT, LRRC75B, LRRN1, LTBP1, MAF, MAGEA10, MAGEA4, MAN1A1, MAOA, MAP1LC3A, MAP2, MAP9, MAPK11, MAPK13, MAPK6, MAPK8IP2, MARVELD1, MAT1A, MATK, MBNL2, MCTP2, MCUB, MDK, MDP1, ME1, METRNL, MICOS10, MINDY1, MME, MMP16, MMP24, MOXD1, MRGPRF, MSN, MT1G, MYBPC1, MYH1, MYH2, MYH4, MYL9, MYO6, MZB1, NAT1, NCAM1, NDRG1, NECTIN3, NHLRC1, NHLRC4, NIBAN1, NINL, NKX2-1, NMB, NOSTRIN, NPR3, NR2F1, NR5A2, NRGN, NRIP1, NUDT11, NUDT8, NUP93, OAT, OLFM2, OLIG2, OPHN1, OSR1, OTULINL, P2RX5, PAGE1, PAK5, PALD1, PAM, PARP10, PAX1, PCDH7, PCDHB5, PDZD4, PDZK1IP1, PEG10, PGCKA1, PGM1, PGPEP1, PHF11, PHF19, PHGR1, PHLDA2, PIEZO2, PITPNM1, PKIA, PLA1A, PLA2G4A, PLA2G4F, PLA2G7, PLEK2, PLGLB1, PLGLB2, PLGRKT, PLOD2, PLPP1, PLPP2, PLPPR1, PNPLA7, POF1B, POU3F2, PRDM13, PRDM6, PREX1, PRIMA1, PRKAA2, PRKACB, PRKG1, PRKG2, PROB1, PRR16, PRRT2, PRSS1, PRUNE2, PSTPIP2, PTBP2, PTCRA, PTK6, PTPN21, PXDN, PYROXD2, RAB26, RAB3D, RALYL, RASD1, RBM11, RCAN3, RDH10, REEP1, REPS2, RGL3, RGS11, RGS2, RGS7BP, RIMS1, RINL, RIPK4, RND3, RNF223, RNF225, RSPO4, S100A10, S100A16, S100P, SAGE1, SALL1, SAMD13, SCCPDH, SDC1, SDK1, SELENOP, SEMA3G, SEMA6A, SEMA6D, SEPTIN11, SFTPA2, SGCE, SHISA2, SIPA1L2, SLC10A7, SLC13A3, SLC18B1, SLC1A1, SLC22A3, SLC23A1, SLC24A3, SLC25A43, SLC27A6, SLC2A12, SLC35D1, SLC36A1, SLC39A8, SLC43A1, SLC44A4, SLC4A11, SLC52A3, SLC7A11, SLC7A5, SLC7A8, SLFN13, SLPI, SMARCD3, SMIM3, SMOC2, SNTB1, SNUPN, SNX7, SOD3, SOHLH2, SORL1, SOX8, SOX9, SP6, SP8, SPART, SPATA31H1, SPON2, SPRY1, SRPX, ST6GALNAC1, STAC, STK39, STXBP5, STYXL2, SULT2B1, SULT4A1, SWAP70, SYCE3, SYT4, TBC1D4, TBL1Y, TBX19, TBX20, TCEA3, TENT5A, TEX15, TFF3, TFPI, TGFBR3L, TGM3, THSD7B, TIMP2, TJP1, TLL1, TM4SF1, TMC1, TMEFF2, TMEM200C, TMEM238, TMEM35B, TMEM45B, TMEM87B, TMPRSS2, TNC, TNFAIP2, TNFSF10, TNNT1, TNRC18, TOX3, TPM4, TRIB2, TRIM34, TRIM38, TRIM49D1, TRIM6-TRIM34, TRIM68, TRPM4, TRPM8, TSC22D3, TSPAN7, UAP1L1, UFM1, UGT2B15, UGT2B17, ULBP2, UNC5A, UNC5C, USP9Y, UTY, VCY, VCY1B, VEGFB, VGF, VWDE, WDR17, WDR72, WNT5A, WNT7B, XAGE1A, XAGE1B, XKR6, YBX2, ZBTB18, ZC4H2, ZDHHC15, ZFHX4, ZFP36L1, ZFY, ZNF22, ZNF253, ZNF300, ZNF354C, ZNF43, ZNF503, ZNF512, ZNF516, ZNF594, ZNF597, ZNF608, ZNF66, ZNF703, ZNF85, ZNF91, ZNG1A, ZP1

Column: 41598_2021_85812_MOESM13_ESM.xlsx-S21_42D_vs_LN_DE-Name
Caption: 16DCRPC, and identified genes that are upregulated or downregulated for these comparisons (Supplementary Tables **20**)  Supplementary Information 13
Genes (652): A1CF, ABAT, ABCB11, ABCC9, ABCG1, ABTB3, ACAA2, ACKR3, ACOT4, ACSL1, ACSS1, ACTA1, ACTA2, ACTL10, ADAM2, ADAM7, ADAMTS1, ADAMTSL3, ADARB2, ADCY1, ADD3, ADGRB2, ADGRG6, ADIRF, ADM2, ADRA2A, ADRA2C, AFF2, AHNAK, AHR, ALB, ALCAM, ALDH1A1, ALDH1A3, ALDH1L2, ALDH7A1, ALOX15, AMACR, ANO5, ANO7, APLN, APOBEC3F, APOBEC3G, APOF, APOL3, AQP3, AR, ARMCX4, ARTN, ASIC1, ASMTL, ATF7IP2, ATOSA, ATP2C2, AZGP1, BAIAP2, BAMBI, BANK1, BCAP29, BEX1, BHLHA15, BHLHE41, BICDL2, BMP2, BMPR1B, BRI3, BRINP1, BTG1, C2CD4D, C9orf152, CA12, CA13, CA8, CACNA1H, CAD, CALCRL, CALN1, CAMK2N1, CAMKK2, CBLC, CBLN2, CBR3, CCDC152, CCDC169-SOHLH2, CCDC3, CCDC74A, CCDC74B, CCNG2, CD27, CD40, CDC42EP1, CDH3, CDH7, CDKN1C, CEBPD, CERK, CERS4, CES4A, CFD, CHD7, CHMP4A, CHRDL1, CHRM3, CHST13, CHST2, CHSY3, CIMAP1D, CITED2, CKM, CLDN8, CLEC7A, CNNM1, CNTN1, CNTN4, CNTN5, COL3A1, COL4A1, COL4A2, COX7B2, COXFA4L2, CRIM1, CRIP2, CROT, CT45A5, CTAG2, CTNND2, CUL4B, CXXC4, CYP26B1, CYP4F11, CYP4Z1, CYRIA, DDC, DDIT4, DDIT4L, DDO, DDX3Y, DEF6, DENND2D, DEPDC1, DGLUCY, DHRS7, DHRSX, DIO1, DLX5, DNAJC6, DNASE2B, DOCK8, DOK6, DPP10, DPYD, DPYSL2, DSEL, DTX3, DUSP2, DUSP4, DZIP1, E2F2, EBF1, EBPL, EDN2, EFNB2, EFNB3, EFS, EGF, EGLN3, EIF1AY, ELF5, ELOVL2, ELOVL4, EN1, ENHO, ENO2, EPDR1, EPHA3, EPHA4, EPHB2, EPHX1, EPPK1, ERBB3, ERGIC1, ERICH2, ESYT3, ETNPPL, EXO5, EYA4, F2RL1, FAM110B, FAM222A, FAM234B, FAM50B, FBLIM1, FBLN1, FBXL17, FBXL8, FBXO2, FEV, FEZF1, FGFR3, FJX1, FOSL1, FOXD4, FOXD4L3, FOXN4, FRAS1, FST, FUT3, FXYD3, FXYD5, GABRA5, GALC, GALM, GALNT13, GALNT6, GALNT7, GCG, GDF11, GDF15, GFRA1, GGACT, GGT1, GGTLC1, GGTLC2, GGTLC3, GIPC3, GJB1, GLIS2, GLRB, GLYATL1, GNAI1, GNMT, GPC3, GPR37, GPR85, GPRIN2, GRAMD2A, GRB10, GRIN3A, GSTM1, GSTM2, GUCY1A2, GUCY1B1, GULP1, H1-2, H1-5, H2AC11, H2AC13, H2AC15, H2AC16, H2AC17, H2AC18, H2AC19, H2AC25, H2AC6, H2AC7, H2AC8, H2AJ, H2BC11, H2BC12, H2BC13, H2BC15, H2BC17, H2BC21, H2BC26, H2BC5, H3-7, H3C10, H3C12, H3C14, H3C15, H3C4, H3C6, H4C14, H4C15, H4C16, H4C8, H4C9, HBQ1, HERC6, HES4, HES6, HGD, HHEX, HLA-DMA, HLA-DRA, HMGN5, HNF4G, HOGA1, HOXB7, HPGD, HRH1, HS3ST4, HSD3B7, HSH2D, HSPG2, HTATIP2, HTR2C, ID1, ID2, ID3, ID4, IFI35, IFITM1, IFITM2, IGFBP3, IGFBP5, IL17C, INF2, IRX4, ISG20, ISL1, ISYNA1, ITPRID2, IYD, KCNJ3, KCNK1, KCNMA1, KCNN2, KCTD8, KDM5D, KHDC1, KHDRBS2, KIAA0040, KIF5A, KLF4, KLF7, KLHL24, KLK3, KLRG2, KREMEN2, KRT6C, LAMA3, LAMB1, LARGE2, LAS1L, LCP1, LDHD, LDLRAD4, LEF1, LGR4, LHFPL6, LITAF, LIX1L, LOC102724197, LOX, LOXL1, LPAR1, LPAR3, LPAR6, LPCAT2, LPL, LRAT, LRRC75B, LRRN1, LTBP1, MAF, MAGEA10, MAGEA4, MAN1A1, MAOA, MAP1LC3A, MAP2, MAP9, MAPK11, MAPK13, MAPK6, MAPK8IP2, MARVELD1, MAT1A, MATK, MBNL2, MCTP2, MCUB, MDK, MDP1, ME1, METRNL, MICOS10, MICOS10-NBL1, MINDY1, MME, MMP16, MMP24, MOXD1, MRGPRF, MSN, MT1G, MYBPC1, MYH1, MYH2, MYH4, MYL9, MYO6, MZB1, NAT1, NBL1, NCAM1, NDRG1, NECTIN3, NHLRC1, NHLRC4, NIBAN1, NINL, NKX2-1, NMB, NOSTRIN, NPR3, NR2F1, NR5A2, NRGN, NRIP1, NUDT11, NUDT8, NUP93, NXF2, NXF2B, OAT, OLFM2, OLIG2, OPHN1, OSR1, OTULINL, P2RX5, PAGE1, PAK5, PALD1, PAM, PARP10, PAX1, PCDH7, PCDHB5, PDZD4, PDZK1IP1, PEG10, PGCKA1, PGM1, PGPEP1, PHF11, PHF19, PHGR1, PHLDA2, PIEZO2, PITPNM1, PKIA, PLA1A, PLA2G4A, PLA2G4F, PLA2G7, PLEK2, PLGLB1, PLGLB2, PLGRKT, PLOD2, PLPP1, PLPP2, PLPPR1, PNPLA7, POF1B, POU3F2, PRDM13, PRDM6, PREX1, PRIMA1, PRKAA2, PRKACB, PRKG1, PRKG2, PROB1, PRR16, PRRT2, PRSS1, PRUNE2, PSTPIP2, PTBP2, PTCRA, PTK6, PTPN21, PXDN, PYROXD2, RAB26, RAB3D, RALYL, RASD1, RASL10B, RBM11, RCAN3, RDH10, REEP1, REPS2, RGL3, RGS11, RGS2, RGS7BP, RIMS1, RINL, RIPK4, RND3, RNF223, RSPO4, S100A10, S100A16, S100P, SAGE1, SALL1, SAMD13, SCCPDH, SDC1, SDK1, SELENOP, SEMA3G, SEMA6A, SEMA6D, SEPTIN11, SFTPA2, SGCE, SHISA2, SIPA1L2, SLC10A7, SLC13A3, SLC18B1, SLC1A1, SLC22A3, SLC23A1, SLC24A3, SLC25A43, SLC27A6, SLC2A12, SLC35D1, SLC36A1, SLC39A8, SLC43A1, SLC44A4, SLC4A11, SLC52A3, SLC7A11, SLC7A5, SLC7A8, SLFN13, SLPI, SMARCD3, SMIM3, SMOC2, SNTB1, SNUPN, SNX7, SOD3, SOHLH2, SORL1, SOX8, SOX9, SP6, SP8, SPART, SPATA31H1, SPON2, SPRY1, SRPX, ST6GALNAC1, STAC, STK39, STXBP5, SULT2B1, SULT4A1, SWAP70, SYCE3, SYT4, TBC1D4, TBL1Y, TBX19, TBX20, TCEA3, TENT5A, TEX15, TFF3, TFPI, TGFBR3L, TGM3, THSD7B, TIMP2, TJP1, TLL1, TM4SF1, TMC1, TMEFF2, TMEM200C, TMEM238, TMEM35B, TMEM45B, TMEM87B, TMPRSS2, TNC, TNFAIP2, TNFSF10, TNNT1, TNRC18, TOX3, TPM4, TRIB2, TRIM34, TRIM38, TRIM49D1, TRIM6-TRIM34, TRIM68, TRPM4, TRPM8, TSC22D3, TSPAN7, UAP1L1, UFM1, UGT2B15, UGT2B17, ULBP2, UNC5A, UNC5C, USP9Y, UTY, VCY, VCY1B, VEGFB, VGF, VWDE, WDR17, WDR72, WNT5A, WNT7B, XAGE1A, XAGE1B, XKR6, YBX2, ZBTB18, ZC4H2, ZDHHC15, ZFHX4, ZFP36L1, ZFY, ZNF22, ZNF253, ZNF300, ZNF354C, ZNF43, ZNF503, ZNF512, ZNF516, ZNF594, ZNF597, ZNF608, ZNF66, ZNF703, ZNF85, ZNF91, ZNG1A, ZP1

Column: 41598_2021_85812_MOESM13_ESM.xlsx-S22_42F_vs_LN_DE-Ensembl_ID
Caption: 16DCRPC, and identified genes that are upregulated or downregulated for these comparisons (Supplementary Tables **20**)  Supplementary Information 13
Genes (926): A2ML1, ABAT, ABCC4, ABCC5, ABCD1, ABCG1, ABCG4, ACAA2, ACADL, ACOT4, ACRBP, ACSL3, ACSL5, ACSM1, ACSM3, ACSS1, ADAM2, ADAM23, ADAM33, ADAMTS1, ADAP1, ADARB2, ADCY3, ADD2, ADD3, ADGRA2, ADGRB2, ADGRG6, ADGRL3, ADIRF, ADRA2A, ADRA2C, AFF3, AGR2, AGT, AHNAK, AHNAK2, AIDA, AKR1D1, ALDH1A3, ALDH6A1, ALDH7A1, ALOX12B, ALPK2, AMER2, AMIGO2, AMPH, AMTN, AMY1A, AMY1C, AMY2A, AMY2B, ANK3, ANO5, ANO9, ANTXR1, APLP1, APOBEC3F, APOBEC3G, APOF, AQP3, AR, ARAP3, AREG, ARG2, ARHGAP10, ARHGAP31, ARHGEF25, ARMCX4, ARTN, ASAP2, ASCL1, ASCL2, ASPH, ASPHD2, ASRGL1, ASTN1, ATP11A, ATP12A, ATP1A3, ATP1B1, ATP1B2, ATP2A3, ATP2B1, ATP6AP2, ATP8A2, ATRAID, AZGP1, B4GALNT1, BAMBI, BANK1, BARX1, BATF3, BCHE, BCOR, BEX1, BEX5, BHLHA15, BMP2, BMP8B, BMPR1B, BRINP2, BRSK1, C1QL1, C1QL4, C1R, C1orf116, C2orf72, C3orf70, CA8, CA9, CAB39L, CALCRL, CAMK2N1, CAMKK2, CAPN5, CASP8, CBLC, CCDC141, CCDC152, CCDC169-SOHLH2, CCDC28B, CCDC74A, CCDC74B, CCDC80, CCDC85A, CCN2, CCN3, CD200, CD27, CD40, CD70, CD99L2, CDH19, CDH2, CDH24, CDH3, CDK6, CDKN2A, CEBPD, CEND1, CENPV, CERCAM, CGB8, CHPT1, CHRD, CHRDL1, CHRNA2, CHRNA3, CHRNA4, CHST1, CHST13, CHST15, CHST2, CHSY3, CIB2, CIMAP1D, CIMIP2C, CLCA2, CLCNKA, CLCNKB, CLDN8, CLEC7A, CLGN, CNGB3, CNNM1, CNTN1, CNTN3, CNTN5, COL2A1, COL5A1, COLEC12, CORO1A, COX7B2, CPT1C, CRABP2, CRAT, CRIM1, CRISP3, CRYBG1, CT45A5, CTAG1B, CTAG2, CTNND2, CTSH, CTSO, CXXC4, CYBRD1, CYP11A1, CYP26B1, CYP4B1, CYP4Z1, CYP7A1, DCAF6, DDC, DDIT4L, DDOST, DDX3Y, DEF6, DENND1B, DENND2D, DEPTOR, DGLUCY, DHRS7, DKK3, DLG4, DLL1, DMBX1, DMKN, DNAJC1, DNAJC12, DNAJC15, DNAJC6, DNASE2B, DOK4, DPP10, DPP4, DPY19L1, DPYSL5, DSC1, DTX3, DYNLT2B, DZIP1, EBP, ECI2, EDA2R, EDN2, EFNA5, EFNB1, EFNB3, EFS, EGF, EGFL7, EGLN3, EIF1AY, ELF3, ELF5, ELFN2, ELL2, ELOVL5, ELOVL7, EMILIN3, EMX1, EN1, ENDOD1, ENHO, ENO2, EPHA2, EPHA3, EPHA6, ERO1B, ETNK2, ETV4, FADS6, FAM110B, FAM131C, FAM135B, FAM13C, FAM20C, FAM47E-STBD1, FAM50A, FAM50B, FAM78B, FBLN1, FBLN2, FBXL17, FBXO2, FBXO44, FCGRT, FEV, FFAR2, FGFR3, FIGN, FJX1, FKBP1A, FKBP1C, FKBP5, FLRT2, FLRT3, FLT1, FN1, FNDC4, FNDC5, FOXG1, FOXQ1, FSD1, FXYD5, FYRD1, FZD9, GAB3, GABRA3, GABRA5, GABRD, GALM, GALNT12, GALNT13, GALNT14, GALNT16, GALNT17, GALNT6, GASK1B, GBGT1, GC, GCNT1, GDI1, GGACT, GGCT, GGT1, GGTLC2, GJB6, GJC1, GLDC, GLI3, GLRB, GLT1D1, GLYATL1, GLYATL2, GNAI1, GNAO1, GNAQ, GNMT, GOLIM4, GPC1, GPC3, GPC4, GPC6, GPR158, GPR173, GPRIN2, GRB10, GREB1, GSTM1, GSTM2, GSTT2, GSTT2B, GUCY1A1, GUCY1B1, GULP1, H1-2, H2AC11, H2AC13, H2AC25, H2AC6, H2AC7, H2AJ, H2BC11, H2BC12, H2BC13, H2BC21, H2BC26, H2BC4, H2BC5, H3C12, H3C14, H3C15, H3C4, H4C16, H4C8, HACD3, HERC3, HES1, HES6, HES7, HGD, HLA-DQB1, HLA-DRA, HLA-DRB1, HLA-DRB5, HMGCS2, HMGN5, HOGA1, HOMER2, HPCAL4, HPSE, HR, HS6ST2, HSD3B1, HSP90B1, HSPA5, HSPB7, HTATIP2, HTR6, HTRA1, HUNK, ICAM5, ID2, IDH1, IFI27L2, IFI35, IFITM2, IGF1R, IGFBP3, IGFBP5, IGSF3, IKZF1, IL17C, INHA, INHBA, INPP4B, INSYN1, IQGAP2, IRF8, IRX3, IRX5, ISG20, ISYNA1, ITGB4, ITPRID2, KCNH3, KCNJ12, KCNJ3, KCNK1, KCNK5, KCNMA1, KCNN1, KCNN2, KCNQ1, KDM5D, KHDC1, KIAA0319, KIF16B, KIF19, KIF5A, KIRREL1, KIRREL2, KL, KLF15, KLF4, KLF5, KLF7, KLK2, KLK3, KRT14, KRT6A, KRT6B, KRT6C, LAMA3, LAMB1, LAPTM4A, LAPTM4B, LBR, LCK, LCNL1, LCP1, LDHB, LDHD, LDLRAD4, LDOC1, LGALS8, LGI3, LGR4, LIN7A, LINGO3, LITAF, LMO4, LMTK1, LONRF1, LPAR1, LPAR3, LPAR6, LPCAT2, LPL, LRIG1, LRP4, LRRC70, LRRC75B, LRRN1, LRRN2, LRRTM4, LTBP1, LTBP3, LTF, LY6H, LYPD6B, MAB21L4, MAF, MAGEA1, MAGEA10, MAGEA4, MAGEA9, MAGED4, MAGED4B, MAN1A2, MAN1C1, MAP9, MAPK13, MAPK6, MAPRE3, MARK1, MARVELD1, MAT1A, MATN2, MATN3, MBD3L2, MBD3L3, MBD3L4, MBD3L5, MBNL2, MBOAT1, MCCC2, MCTP2, MCUB, ME1, MERTK, MFSD6, MFSD6L, MGAT3, MICB, MINDY1, MIPEP, MLXIPL, MMD, MME, MMP16, MOGAT2, MOXD1, MPC2, MRAP2, MRC2, MRGPRF, MT1G, MT3, MUC1, MUC3A, MYCBP2, MYL9, MYOZ1, MZB1, NAALADL2, NAV3, NCAM1, NCAM2, NCEH1, NECTIN3, NETO1, NEXMIF, NFASC, NHLRC1, NHS, NIBAN1, NIPSNAP3A, NKX2-1, NKX2-3, NKX3-1, NLRP1, NMB, NME7, NNMT, NOSTRIN, NOTUM, NOVA2, NPC1, NPM2, NPNT, NPR1, NPR2, NPTX2, NPY1R, NRG2, NRGN, NRIP1, NRP1, NRXN1, NRXN2, NT5C1A, NTF3, NUDT11, NUDT8, NUP93, OBSL1, OCA2, OLIG2, OPRL1, OR2W3, OSBPL8, OTOP2, OTOP3, OTUD3, P2RX5, PABPC1L2A, PABPC1L2B, PAGE1, PALD1, PAM, PARM1, PARP10, PAX1, PAX7, PCDH11X, PCDH19, PCDH7, PCOLCE, PCOLCE2, PCSK1N, PDIA4, PDIA6, PDLIM5, PDZD4, PEG10, PEG3, PGC, PGM5, PHF11, PHF19, PHGR1, PIANP, PIEZO2, PIGT, PIGZ, PITX1, PKP1, PLA2G2A, PLA2G4E, PLA2G4F, PLAAT1, PLCH1, PLD5, PLEK2, PLK2, PLP2, PLPP1, PLPP2, PLPP4, PLPPR1, PLPPR3, PLXDC2, PLXNA3, PMEPA1, PMP22, PNLIP, PNLIPRP3, PNMA3, POGLUT2, PORCN, POU2AF2, PPP1R14C, PRAC1, PRDM13, PREX1, PRKACB, PROB1, PROCR, PRPF3, PRRT2, PRTFDC1, PRUNE2, PTCRA, PTGDS, PTGFR, PTPRM, PTPRZ1, PXDN, RAB33A, RAB39B, RAB3B, RAB3D, RAD21L1, RALYL, RANBP3L, RASSF3, RBM11, RBP7, RCN3, RCOR2, REEP1, REPS2, RETREG1, RFX6, RGL3, RGS11, RGS19, RGS2, RGS9, RHOB, RHOU, RIMS1, RIMS4, RIN2, RINL, RIPPLY3, RND3, RNF225, RPP25, RSPO4, RTL5, RTN4RL1, RYR2, S100A10, S100A11, S100A14, S100A16, S1PR5, SACK1E, SAGE1, SALL1, SAMD13, SAMD9, SCCPDH, SCD5, SCNN1D, SDC1, SDC2, SDC4, SDCBP2, SEC24D, SEL1L3, SELENON, SELENOP, SEMA3F, SEMA5A, SEMA6B, SEMA6D, SEMG2, SEPTIN11, SERPINH1, SERPINI1, SFRP1, SFTPA1, SFTPA2, SGCE, SH2D2A, SH2D4A, SH2D7, SIX2, SIX3, SKAP1, SLC10A4, SLC10A7, SLC16A14, SLC18B1, SLC1A1, SLC1A4, SLC22A17, SLC22A3, SLC23A1, SLC24A3, SLC24A4, SLC25A43, SLC27A3, SLC27A6, SLC2A12, SLC2A3, SLC2A6, SLC30A2, SLC30A3, SLC35D1, SLC35F3, SLC38A4, SLC43A1, SLC44A1, SLC45A3, SLC4A11, SLC4A8, SLC5A8, SLC7A5, SLC8A3, SLCO3A1, SLFN13, SLIT3, SLITRK3, SLPI, SMARCA1, SMARCD3, SMIM3, SMOC2, SNAI2, SNPH, SNUPN, SOCS3, SOD3, SOHLH2, SORD, SORL1, SPATA31H1, SPDEF, SPEG, SPINK2, SPON2, SRPX, ST6GALNAC1, ST6GALNAC4, ST8SIA2, ST8SIA4, STAC, STAP2, STBD1, STC1, STEAP1, STEAP1B, STEAP2, STK39, STX19, STX1B, STXBP5, STXBP5L, SULT4A1, SUSD1, SUSD4, SWAP70, SYCP3, SYT13, SYT4, TAFA5, TAOK3, TBL1Y, TBX10, TBX19, TBX20, TBXT, TCEAL2, TENM1, TENT5A, TEX15, TFPI, TFR2, TGFA, TGOLN2, THBD, THBS1, THRB, TIMP3, TIPE3, TJP1, TLL1, TM4SF1, TMC1, TMCC2, TMEFF2, TMEM121, TMEM158, TMEM200C, TMEM35B, TMEM38B, TMEM59L, TMEM74B, TMPRSS11E, TMPRSS2, TMSB4X, TMTC1, TNC, TNFAIP2, TNFAIP8, TNFRSF10D, TNFRSF18, TNFRSF19, TNFRSF25, TNS4, TP53I11, TPD52, TPD52L1, TRIB2, TRIM2, TRIM36, TRIM38, TRIM45, TRIM49D1, TRIM58, TRIM68, TRPC1, TRPM4, TRPM8, TSHZ3, TSKU, TSPAN6, TSPAN7, TTC13, TTC6, TTR, TTYH2, TUBA3D, UAP1, UBE2E1, UBE2L6, UGT2B17, UGT8, ULBP2, UNC13C, UNC5A, UNC5B, USH1C, USP9Y, UTRN, UTY, VASH1, VAX2, VCX, VCX3A, VCX3B, VCY, VCY1B, VIM, VSTM5, VTCN1, VWDE, VWF, WDR17, WDR72, WLS, WNT5A, WWTR1, XAGE1A, XAGE1B, XKR6, YBX2, ZBTB10, ZBTB16, ZFHX4, ZFP36L1, ZFP92, ZFY, ZNF253, ZNF385B, ZNF469, ZNF503, ZNF544, ZNF594, ZNF597, ZNF608, ZNF610, ZNF655, ZNF703, ZNF737, ZNF85, ZNF880, ZNF91, ZP1
